Paper: PMC13617707
Source: Rummagene, which extracts columns of genes from supplementary tables. Genes are given as human symbols even where the study used another organism, and not in the table's order.

Column: v1.xml-Table_4-Unnamed_0
Genes (11): ALK BRAF HRAS KRAS NRAS NTRK1 NTRK3 PAX8 RET TERT TP53

Column: v1.xml-Table_5-Name
Genes (17): ANK2 CHD4 COL4A2 CREBBP FBN1 FH GRIK2 GRIN2A HSPD1 HSPG2 KIF1A MAP1B MAPK8 MMP2 NRXN2 ROBO2 SLC17A7

Column: v1.xml-Table_5-Name_1
Genes (17): CCNT1 COL5A3 CTCF GLI3 HEATR1 KDM6B MRE11 P4HB PLOD1 POMGNT1 PSMB10 PTK2B RB1CC1 RBBP8 SP1 UNC13A WRN

Column: v1.xml-Table_5-Name_2
Genes (16): DHX37 GOLGB1 ITCH ITGB6 KCND3 LAMA1 LARS1 LRRTM2 PC PLCB1 RINT1 SDAD1 SF3A1 SUPT6H UBA1 USO1
